Paper: PMC10516508
Source: Rummagene, which extracts columns of genes from supplementary tables. Genes are given as human symbols even where the study used another organism, and not in the table's order.

Column: v319.xml-Table_1-BT_panel
Genes (13): CD14, CD19, CD2, CD22, CD38, CD4, CD5, CD7, CD8A, DPP4, MME, NCAM1, PTPRC

Column: v319.xml-Table_1-B_panel
Genes (7): CD14, CD19, CD22, CD38, CD5, MME, PTPRC

Column: v319.xml-Table_1-T_panel
Genes (11): CD14, CD2, CD38, CD4, CD5, CD7, CD8A, DPP4, MME, NCAM1, PTPRC
